Gene lists read by software from the paper's tables and supplementary files (Rummagene). Names were converted to human gene symbols, whatever the organism studied; row order is not kept.

Genes (5): DEFA5, IL10, INAVA, PLCG2, RASSF1
Column: NIHPP2305.15453v1-supplement-1.pdf-7-ATG16L1; nihpp-2305.15453v1.pdf-10-ATG16L1

Genes (5): CARD9, CUL2, MUC19, PTPN22, SLC11A1
Column: NIHPP2305.15453v1-supplement-1.pdf-7-ICAM1; nihpp-2305.15453v1.pdf-10-ICAM1

Genes (5): IL18RAP, ITGB8, PTGS2, SFRP1, SLAMF8
Column: NIHPP2305.15453v1-supplement-1.pdf-7-TNF; nihpp-2305.15453v1.pdf-10-TNF

Genes (5): APC, IL23R, TGFB1, TNFSF15, VNN1
Column: NIHPP2305.15453v1-supplement-1.pdf-7-SFRP2; nihpp-2305.15453v1.pdf-10-SFRP2

Genes (5): IL6, IRGM, ITGA4, ITGAL, NOD2
Column: NIHPP2305.15453v1-supplement-1.pdf-7-APC2; nihpp-2305.15453v1.pdf-10-APC2

Paper: PMC10274948
